Paper: PMC11470471
Source: Rummagene, which extracts columns of genes from supplementary tables. Genes are given as human symbols even where the study used another organism, and not in the table's order.

Column: main.nxml-Table_1-Gene_name
Genes (14): ABCA2, FGF14, FUT7, LIF, LRRC25, LZTS3, MARCO, NCAM2, RET, RHPN1, SLC13A3, SMOC1, TMEM119, ZFAND2A
